Paper: PMC13769626
Gene lists read by software from the paper's tables and supplementary files (Rummagene). Names were converted to human gene symbols, whatever the organism studied; row order is not kept.

Column: JAH3-15-e048672-s002.pdf-2-RNF
Genes (9): ALDH7A1, AOPEP, ATP8A2, ITM2B, LNP1, LPL, PPIG, PRPF31, TRIM31
